Paper: PMC11261888
Source: Rummagene, which extracts columns of genes from supplementary tables. Genes are given as human symbols even where the study used another organism, and not in the table's order.

Column: mmc1.docx-0-Gene_markers
Genes (34): AHR BCL6 CCL2 CCR10 CCR3 CD19 CD38 CD68 CD7 CD86 CD8A CD8B CXCR5 GATA3 GZMB HAVCR2 HLA-DPA1 HLA-DRA ICOS IFNG IL27RA ITGAM KIR2DL1 KIR2DL4 KIR3DL2 KRT20 LAG3 PDCD1 STAT1 STAT4 STAT5A STAT6 TBX21 THBD

Column: mmc2.docx-0-Gene_markers
Genes (147): ADORA2A B2M BTLA BTNL2 CCL1 CCL11 CCL13 CCL14 CCL15 CCL16 CCL17 CCL18 CCL19 CCL2 CCL20 CCL21 CCL22 CCL23 CCL24 CCL25 CCL26 CCL27 CCL28 CCL3 CCL4 CCL5 CCL7 CCL8 CCR1 CCR10 CCR2 CCR3 CCR4 CCR5 CCR6 CCR7 CCR8 CCR9 CD160 CD244 CD27 CD274 CD276 CD28 CD40 CD40LG CD48 CD70 CD80 CD86 CD96 CSF1R CTLA4 CX3CL1 CX3CR1 CXCL1 CXCL10 CXCL11 CXCL12 CXCL13 CXCL14 CXCL16 CXCL17 CXCL2 CXCL3 CXCL5 CXCL6 CXCL8 CXCL9 CXCR1 CXCR2 CXCR3 CXCR4 CXCR5 CXCR6 ENTPD1 HAVCR2 HHLA2 HLA-A HLA-B HLA-C HLA-DMA HLA-DMB HLA-DOA HLA-DOB HLA-DPA1 HLA-DPB1 HLA-DQA1 HLA-DQA2 HLA-DQB1 HLA-DRA HLA-DRB1 HLA-E HLA-F HLA-G ICOS ICOSLG IDO1 IL10 IL10RB IL2RA IL6 IL6R KDR KIR2DL1 KIR2DL3 KLRC1 KLRK1 LAG3 LGALS9 LTA MICB NECTIN2 NT5E PDCD1 PDCD1LG2 PVR RAET1E STING1 TAP1 TAP2 TAPBP TGFB1 TGFBR1 TIGIT TMIGD2 TNFRSF13B TNFRSF13C TNFRSF14 TNFRSF17 TNFRSF18 TNFRSF25 TNFRSF4 TNFRSF8 TNFRSF9 TNFSF13 TNFSF13B TNFSF14 TNFSF15 TNFSF18 TNFSF4 TNFSF9 ULBP1 VTCN1 XCL1 XCL2 XCR1

Column: mmc3.docx-0-Gene_markers
Genes (59): ADORA2A ARG1 BTLA BTN3A1 BTN3A2 CCL5 CD27 CD274 CD276 CD28 CD40 CD40LG CD70 CD80 CTLA4 CX3CL1 CXCL10 CXCL9 EDNRB ENTPD1 GZMA HAVCR2 HMGB1 ICAM1 ICOS ICOSLG IDO1 IFNA1 IFNA2 IFNG IL10 IL12A IL13 IL1A IL1B IL2 IL2RA IL4 ITGB2 KIR2DL1 KIR2DL3 LAG3 PDCD1 PRF1 SELP SLAMF7 TGFB1 TIGIT TLR4 TNF TNFRSF14 TNFRSF18 TNFRSF4 TNFRSF9 TNFSF4 TNFSF9 VEGFA VEGFB VTCN1
